Paper: PMC5582795
Gene lists read by software from the paper's tables and supplementary files (Rummagene). Names were converted to human gene symbols, whatever the organism studied; row order is not kept.

Column: mmc6.xlsx-Rhodopsin_α-Table_S3_Overview_of_functional_divergence_among_paralogs_of_druggable_members_in_GPCRs_rhodopsin_α_subfamily
Caption: Supplementary Table S3Overview of functional divergence among paralogs of druggable members in GPCRs
Genes (53): ADORA1, ADORA2A, ADORA2B, ADRA1A, ADRA1B, ADRA1D, ADRA2A, ADRA2B, ADRA2C, ADRB1, ADRB2, ADRB3, CHRM1, CHRM2, CHRM3, CHRM4, CHRM5, CNR1, CNR2, DRD1, DRD2, DRD3, DRD4, DRD5, GPR27, GPR50, GPR85, HRH2, HTR1A, HTR1B, HTR1D, HTR1E, HTR1F, HTR2A, HTR2B, HTR4, HTR5A, MC1R, MC2R, MTNR1A, OPN1LW, OPN1MW, OPN1SW, OPN3, OPN4, PTGDR, PTGER1, PTGER2, PTGER3, PTGER4, PTGFR, PTGIR, RHO

Column: mmc6.xlsx-Rhodopsin_β-Table_S3_Overview_of_functional_divergence_among_paralogs_of_druggable_members_in_GPCRs_rhodopsin_β_subfamily
Caption: Supplementary Table S3Overview of functional divergence among paralogs of druggable members in GPCRs
Genes (14): AVPR1A, AVPR1B, AVPR2, BRS3, CCKAR, EDNRA, EDNRB, GNRHR, HCRTR1, HCRTR2, NPY1R, NPY2R, NPY5R, TACR1

Column: mmc6.xlsx-Rhodopsin_γ-Table_S3_Overview_of_functional_divergence_among_paralogs_of_druggable_members_in_GPCRs_rhodopsin_γ_subfamily
Caption: Supplementary Table S3Overview of functional divergence among paralogs of druggable members in GPCRs
Genes (26): AGTR1, AGTR2, BDKRB1, BDKRB2, CCR1, CCR2, CCR3, CCR4, CCR5, CCR6, CCR7, CCR8, CCR9, CCRL2, CMKLR1, CXCR1, CXCR2, CXCR3, CXCR4, CXCR5, FPR1, MCHR1, MCHR2, OPRD1, OPRK1, OPRL1

Column: mmc6.xlsx-Rhodopsin_σ-Table_S3_Overview_of_functional_divergence_among_paralogs_of_druggable_members_in_GPCRs_rhodopsin_δ_subfamily
Caption: Supplementary Table S3Overview of functional divergence among paralogs of druggable members in GPCRs
Genes (10): F2R, FSHR, GPR17, GPR18, LGR4, LGR5, LGR6, LHCGR, P2RY1, P2RY2

Column: mmc6.xlsx-Secretin-Table_S3_Overview_of_functional_divergence_among_paralogs_of_druggable_members_in_GPCRs_secretin_subfamily; mmc8.xlsx-Type-I_residues_in_Secretin-Table_S5_Identification_of_important_amino_acids_related_to_type-I_functional_divergence_secretin_subfamily
Caption: Supplementary Table S3Overview of functional divergence among paralogs of druggable members in GPCRs
Genes (9): CALCR, CALCRL, CRHR1, CRHR2, GCGR, GHRHR, GIPR, GLP1R, GLP2R

Column: mmc6.xlsx-Glutamate-Table_S3_Overview_of_functional_divergence_among_paralogs_of_druggable_members_in_GPCRs_glutamate_subfamily
Caption: Supplementary Table S3Overview of functional divergence among paralogs of druggable members in GPCRs
Genes (12): CASR, GABBR1, GRM1, GRM2, GRM3, GRM4, GRM5, GRM6, GRM7, GRM8, TAS1R1, TAS1R2

Column: mmc8.xlsx-Type-I_residues_in_Rhodopsin_α-Table_S5_Identification_of_important_amino_acids_related_to_type-I_functional_divergence_rhodopsin_α_subfamily
Caption: Supplementary Table S5Identification of important amino acid residues related to type-I or type-II functional divergence
Genes (28): ADORA1, ADRA1A, ADRA1B, ADRA1D, ADRA2A, ADRA2C, ADRB1, ADRB2, ADRB3, CHRM1, CHRM2, CHRM4, CNR1, DRD1, DRD2, DRD5, GPR50, HRH2, HTR1A, HTR1B, HTR1F, HTR5A, MC2R, MTNR1A, OPN1MW, OPN3, OPN4, RHO

Column: mmc8.xlsx-Type-I_residues_in_Rhodopsin_α-Unnamed_2
Caption: Supplementary Table S5Identification of important amino acid residues related to type-I or type-II functional divergence
Genes (24): ADORA2B, ADORA3, ADRA2A, ADRA2C, ADRB3, CHRM2, DRD2, DRD3, DRD5, GPR6, HRH2, HRH4, HTR1A, HTR1B, HTR1D, HTR1F, HTR4, HTR5A, HTR6, HTR7, MC4R, MTNR1A, MTNR1B, RHO

Column: mmc8.xlsx-Type-II_residues_in_Rhodopsin_α-Table_S5_Identification_of_important_amino_acids_related_to_type-II_functional_divergence_rhodopsin_α_subfamily
Caption: Supplementary Table S5Identification of important amino acid residues related to type-I or type-II functional divergence
Genes (16): ADRA1A, ADRA1B, ADRA1D, ADRA2A, ADRA2B, ADRB1, ADRB2, CHRM2, CHRM5, CNR1, DRD1, DRD2, DRD3, HTR1A, HTR1D, HTR4

Column: mmc8.xlsx-Type-II_residues_in_Rhodopsin_α-Unnamed_2
Caption: Supplementary Table S5Identification of important amino acid residues related to type-I or type-II functional divergence
Genes (18): ADRA2A, ADRA2B, CHRM3, DRD1, DRD2, DRD3, DRD5, GPR12, HRH2, HRH4, HTR1A, HTR1B, HTR1D, HTR1F, HTR4, HTR5A, HTR6, HTR7

Column: mmc8.xlsx-Type-I_residues_in_Rhodopsin_β-Table_S5_Identification_of_important_amino_acids_related_to_type-I_functional_divergence_rhodopsin_β_subfamily
Caption: Supplementary Table S5Identification of important amino acid residues related to type-I or type-II functional divergence
Genes (9): AVPR1A, AVPR2, BRS3, EDNRA, EDNRB, GNRHR, NPY1R, NPY5R, TACR1

Column: mmc8.xlsx-Type-I_residues_in_Rhodopsin_β-Unnamed_2
Caption: Supplementary Table S5Identification of important amino acid residues related to type-I or type-II functional divergence
Genes (9): AVPR2, EDNRA, EDNRB, GNRHR, GPR37, GRPR, NMBR, OXTR, TACR1

Column: mmc8.xlsx-Type-I_residues_in_Rhodopsin_γ-Table_S5_Identification_of_important_amino_acids_related_to_type-I_functional_divergence_rhodopsin_γ_subfamily
Caption: Supplementary Table S5Identification of important amino acid residues related to type-I or type-II functional divergence
Genes (17): AGTR1, BDKRB2, CCR3, CCR4, CCR6, CCR7, CCR8, CCR9, CCRL2, CMKLR1, CXCR3, CXCR4, MCHR1, MCHR2, OPRD1, OPRK1, OPRL1

Column: mmc8.xlsx-Type-I_residues_in_Rhodopsin_γ-Unnamed_2
Caption: Supplementary Table S5Identification of important amino acid residues related to type-I or type-II functional divergence
Genes (14): CXCR1, CXCR4, CXCR5, CXCR6, FPR1, GPR15, OPRD1, OPRK1, OPRL1, OPRM1, SSTR1, SSTR2, SSTR3, SSTR5

Column: mmc8.xlsx-Type-I_residues_in_Rhodopsin_δ-Table_S5_Identification_of_important_amino_acids_related_to_type-I_functional_divergence_rhodopsin_δ_subfamily
Caption: Supplementary Table S5Identification of important amino acid residues related to type-I or type-II functional divergence
Genes (7): FSHR, GPR17, GPR18, LGR4, LGR5, LGR6, P2RY1

Column: mmc8.xlsx-Type-I_residues_in_Rhodopsin_δ-Unnamed_2
Caption: Supplementary Table S5Identification of important amino acid residues related to type-I or type-II functional divergence
Genes (8): GPR35, GPR55, LGR4, LGR5, LGR6, LHCGR, P2RY2, TSHR

Column: mmc8.xlsx-Type-I_residues_in_Glutamate-Table_S5_Identification_of_important_amino_acids_related_to_type-I_functional_divergence_glutamate_subfamily
Caption: Supplementary Table S5Identification of important amino acid residues related to type-I or type-II functional divergence
Genes (6): GRM1, GRM3, GRM4, GRM5, GRM7, GRM8

Column: mmc8.xlsx-Type-I_residues_in_Glutamate-Unnamed_2
Caption: Supplementary Table S5Identification of important amino acid residues related to type-I or type-II functional divergence
Genes (5): GRM3, GRM5, GRM7, TAS1R2, TAS1R3

Column: mmc8.xlsx-Type-I_residues_in_Secretin-Unnamed_2
Caption: Supplementary Table S5Identification of important amino acid residues related to type-I or type-II functional divergence
Genes (11): CALCRL, CRHR1, GCGR, GHRHR, GIPR, GLP1R, GLP2R, PTH1R, PTH2R, SCTR, VIPR1
